Source: Rummagene, which extracts columns of genes from supplementary tables. Genes are given as human symbols even where the study used another organism, and not in the table's order.

Genes (1485): A2ML1 AARS2 AASS ABCA12 ABCA6 ABCA9 ABCC1 ABCD3 ABHD17C ABLIM3 ABTB3 ACADL ACOX2 ACOX3 ACP3 ACP5 ACSBG1 ACSF2 ACSM3 ACSS3 ACTA2 ACTC1 ACTR3C ADAM10 ADAM23 ADAMDEC1 ADAP2 ADCY6 ADD3 ADGRD1 ADGRL3 ADH1B ADHFE1 ADIPOQ ADIRF ADRA2A ADRB2 AEN AFAP1L2 AGAP9 AGO2 AGR3 AGT AGTR1 AHCY AHNAK2 AIM2 AKAP12 AKIRIN2 AKR1B10 ALAS1 ALG14 ALKAL2 ALOX12B ALOX15B ALOX5AP ALOXE3 AMD1 AMDHD1 AMIGO1 AMMECR1 AMOTL1 AMPD3 ANG ANGPTL4 ANKDD1A ANKRD22 ANKRD33B ANKRD36C ANKRD6 ANLN ANXA11 ANXA9 AOC3 AP5S1 APELA APEX2 APOBEC3B APOC1 APOL1 APOL2 APOL6 AQP5 AQP9 AREG ARF3 ARFGEF3 ARG1 ARG2 ARHGAP11A ARHGAP20 ARHGEF10 ARHGEF26 ARHGEF40 ARL5B ARSF AS3MT ASB6 ASCC3 ASF1B ASL ASPA ASPM ASPN ATAD2 ATG13 ATG2A ATP10B ATP11B ATP12A ATP13A4 ATP13A5 ATP1A2 ATP1B2 ATP2A3 ATP6V0A4 ATP6V1G1 AUNIP AURKA AVEN AWAT1 BACH2 BAMBI BATF3 BCAR3 BCHE BCKDK BCL2A1 BDKRB1 BDKRB2 BEND3 BEX4 BEX5 BICDL2 BID BIRC5 BLM BLNK BMAL2 BMPER BOK BORA BPY2 BRIP1 BST1 BTBD16 BTBD19 BTC BUB1B BYSL BZW1 C12orf56 C12orf75 C14orf132 C15orf62 C19orf18 C1QB C1QTNF7 C1orf116 C1orf210 C21orf91 C2orf68 C5orf46 C7 C9orf152 C9orf40 CA3 CA6 CAB39L CACNA2D3 CACNB4 CALHM5 CALHM6 CALML5 CAMK1 CAMK2N1 CAMSAP3 CAPZA3 CARD14 CARD18 CARD6 CARHSP1 CARMIL3 CASP1 CASP5 CASQ2 CAVIN1 CBX7 CCDC137 CCDC146 CCDC50 CCDC51 CCDC85C CCL18 CCL2 CCL20 CCL22 CCL27 CCL8 CCN5 CCNA2 CCNB1 CCNE1 CCNO CCNYL1 CD177 CD1A CD1B CD2 CD200 CD207 CD24 CD248 CD274 CD34 CD3D CD83 CD8A CDC20 CDC42EP1 CDC42EP5 CDC45 CDCA2 CDCA3 CDCA5 CDCA8 CDH3 CDHR1 CDK1 CDK5R1 CDKN3 CDSN CDT1 CEACAM19 CEACAM6 CEBPD CEMIP CENPE CENPF CENPN CENPW CEP126 CEP55 CEP76 CERS3 CES1 CFD CFH CGNL1 CH25H CHAC1 CHAC2 CHEK1 CHI3L2 CHIC2 CHP2 CHPT1 CHRDL1 CHRNA9 CHST1 CIDEA CIDEC CKAP2L CKMT2 CKS2 CLCN3 CLDN10 CLDN23 CLDN8 CLEC5A CLEC7A CLIC3 CLMP CLSTN2 CMKLR2 CMPK2 CMYA5 CNFN CNGA1 CNNM1 CNNM4 CNRIP1 CNTNAP3 COA7 COBL COCH COL21A1 COMTD1 CORO2A CORO2B COX10 COX7A1 COXFA4L3 CPE CPEB2 CPEB4 CPSF2 CRABP2 CRACR2B CRAT CRCT1 CREB3L4 CRIP1 CRIP2 CRISPLD1 CROT CRTAP CRY2 CRYAB CSNK1E CSPG4 CST7 CTNS CTPS1 CTSC CTSD CTSF CTTNBP2 CUX2 CXCL1 CXCL10 CXCL13 CXCL17 CXCL2 CXCL8 CXCL9 CXCR2 CYB5R3 CYP1B1 CYP24A1 CYP27A1 CYP27B1 CYP2C18 CYP2E1 CYP2J2 CYP39A1 CYP4B1 CYP4F12 CYP4F2 CYP4F22 CYP4F8 CYP4Z1 CYP7B1 CYSRT1 CYSTM1 CYTIP DAAM2 DACT1 DBF4 DBN1 DCD DCTD DCUN1D3 DDIAS DDIT4L DDX39A DDX60 DDX60L DEDD2 DEPDC1 DEPDC1B DESI1 DHFR DHRS13 DHRS9 DIO2 DKK1 DLG2 DLG3 DLGAP5 DLX5 DNAJC5 DNAL1 DNASE1L2 DNASE1L3 DNER DNMT1 DOK3 DPH2 DPH3 DPP3 DPT DSC2 DSG3 DTL DTX4 DUOXA1 DUOXA2 DUSP14 DUSP5 DYNLRB2 DZIP1L E2F7 E2F8 EBF1 ECRG4 EDAR EFHD1 EFNB2 EGF EGFL6 EHF EID3 EIF4E3 EIF4EBP1 ELAPOR1 ELF3 ELL2 ELOVL3 ELOVL7 EML6 EMX2 EN1 ENO2 ENPP4 ENPP5 ENTREP1 EPCAM EPDR1 EPHA2 EPHA4 EPHB2 EPHX1 EPHX3 EPN3 EPOP EPSTI1 ERBB4 ERC2 EREG ERO1A ERP27 ERVMER34-1 ESPL1 ESRRG ESYT3 ETHE1 EXO1 EXOC3 EXOSC3 F12 F3 FA2H FAAH2 FABP3 FABP4 FABP5 FABP7 FADS2 FAHD2A FAM110C FAM111B FAM117A FAM149A FAM174B FAM174C FAM185A FAM221A FAM228B FAM3B FAM43A FAR2 FARP1 FASTKD5 FAT4 FBLN5 FBN2 FBP1 FBXL19 FBXO32 FBXO45 FBXO46 FBXO5 FBXO6 FCGBP FCGR3B FCHSD1 FCHSD2 FEN1 FERMT2 FGF13 FGFBP1 FGFBP2 FHDC1 FHL1 FHOD3 FIBIN FILIP1 FKBP10 FKBP1B FKBPL FLVCR2 FMO1 FNDC1 FOSL1 FOXC1 FOXE1 FOXM1 FREM2 FRMD3 FRMPD1 FRZB FST FUT1 FUT2 FUT3 FXYD1 FXYD6 FZD5 FZD7 G6PD GABARAPL1 GABRA4 GABRP GAL GALNT15 GALNT6 GBP1 GBP5 GBP6 GDA GDPD2 GDPD3 GDPD5 GFOD2 GFRA1 GGH GINS1 GINS3 GJA3 GJB2 GJB6 GK GK3 GLDC GLT1D1 GLUL GM2A GMFB GNA15 GNAZ GNLY GPAM GPAT3 GPC2 GPC3 GPC4 GPC6 GPCPD1 GPIHBP1 GPR146 GPR158 GPR15LG GPR160 GPR171 GPR183 GPR65 GPR68 GPRASP1 GPRC5A GPT2 GPX2 GRB14 GRHL1 GRHL3 GRN GSDME GSPT2 GSTA3 GSTM3 GSTM5 GTF3C6 GUF1 GXYLT2 GYPC GYS1 GZMA GZMB GZMK H3C3 HAL HAO2 HAPLN3 HARBI1 HAS3 HBEGF HCAR3 HEATR3 HERC5 HERC6 HGH1 HIF3A HJURP HLA-DQB2 HMBS HMGB3 HMGCS1 HMGCS2 HMMR HMOX1 HMOX2 HORMAD1 HOXC9 HPGDS HPSE HS3ST3A1 HS3ST6 HSD11B1 HSD11B2 HSD17B2 HSD3B1 HSPA4L HSPA6 HSPB6 HSPBP1 HYAL4 HYLS1 ICOS ID1 IDE IDO1 IFI27 IFI35 IFI44 IFI44L IFI6 IFIT1 IFIT3 IFRD2 IGDCC4 IGFBP5 IGFBP6 IGFL1 IGFL2 IGSF10 IGSF11 IGSF22 IKBKE IL12B IL13RA1 IL17D IL18RAP IL19 IL1B IL1RN IL24 IL26 IL2RG IL34 IL36A IL36B IL36G IL36RN IL37 IL4R IL7R ILRUN INA ING2 INHBB INMT IPO13 IPO4 IRF1 IRF7 IRF8 IRF9 IRS1 ISG15 ISG20 ISL1 ISLR ITGAL ITGBL1 ITK ITM2A ITM2C ITPKC IVL JADE1 JMY KATNB1 KBTBD6 KBTBD8 KCNJ15 KCNK5 KCNK6 KCNMB4 KCNN4 KCNRG KCTD11 KCTD21 KCTD4 KDM7A KIF11 KIF14 KIF15 KIF18B KIF20A KIF21B KIF23 KIF2A KIF4A KIFC1 KLHDC7B KLK10 KLK13 KLK6 KLK8 KLRB1 KPNA2 KPTN KRABD3 KRT15 KRT16 KRT18 KRT19 KRT24 KRT31 KRT33A KRT4 KRT6A KRT6B KRT77 KRT78 KRT79 KRTAP19-1 KRTAP4-3 KRTAP4-4 KRTAP4-7 KRTAP4-9 KYNU LAD1 LAIR2 LAMC2 LAMP3 LAMTOR4 LCE3D LCN2 LDAF1 LEP LEPR LGALS1 LGALS2 LGALS3BP LGR5 LIFR LILRB2 LIPG LMCD1 LMNB2 LMO4 LMOD1 LONRF1 LONRF2 LPL LRG1 LRP4 LRP8 LRRC20 LRRC55 LRRN1 LRRTM2 LSP1 LTB4R LTF LVRN LYAR LYN LYPD5 LYPD6B LYVE1 LYZ MAL MALL MALT1 MAMDC2 MAP1B MAP4K1 MAP7 MAPK13 MAPK14 MAPK7 MAPKAPK3 MATCAP2 MATN4 MB MCM10 MCM2 MCM5 MDFI MED8 MELK MEST METTL1 MFAP4 MFAP5 MFHAS1 MFN1 MGP MGST1 MIA MICALL1 MICB MICU3 MID1IP1 MID2 MINPP1 MKI67 MLKL MMP1 MMP12 MMP7 MMP9 MND1 MON1A MOXD1 MPHOSPH6 MPZ MPZL2 MRAP2 MROH6 MRPL4 MRPL46 MRPS17 MSMB MSRB1 MTARC1 MTARC2 MTCL1 MTFR2 MTG1 MUC1 MUC20 MUC7 MX1 MX2 MXD1 MYADM MYBPC1 MYC MYD88 MYEOV MYH14 MYO1B MYO1E MYOC MYOCD MYOM2 MYOT MYRFL N4BP1 NABP1 NAMPT NAP1L2 NAP1L3 NAPG NAT1 NBEA NCAPG NCAPH NCF2 NDC1 NDC80 NDNF NDRG4 NEGR1 NEIL3 NEK2 NES NETO2 NEURL2 NEXN NFE2L3 NFIB NIPAL4 NLRC3 NLRP2 NLRP7 NLRX1 NME9 NMI NOCT NOD2 NOG NOP2 NPM3 NPTX2 NPY1R NR1H3 NR3C2 NRBF2 NRIP1 NRIP2 NRN1 NT5C3A NTN4 NUDT11 NUDT22 NUF2 NUSAP1 NWD2 NYNRIN OAS1 OAS2 OAS3 OASL OCA2 ODAD1 OGN OIP5 OLFML2A OLFML3 OMD OPRPN OSR1 OSR2 OSTM1 OTUB2 OVGP1 OVOL1 P2RX1 P2RY1 P2RY2 P2RY8 P4HTM PAIP2B PAK3 PALM PAMR1 PANX1 PARP9 PBK PCDHB16 PCK1 PCLAF PCOLCE2 PCP4 PCP4L1 PDCD2L PDE9A PDGFRL PDS5A PDZD2 PDZD4 PDZK1 PDZK1IP1 PDZRN4 PECR PEX11A PGBD5 PGLYRP4 PGM2 PHLDA2 PHYH PHYHD1 PHYHIP PI15 PI16 PI3 PI4K2A PIGX PIK3C2G PIK3R1 PIK3R5 PIP PKP1 PKP3 PLA2G3 PLA2G4D PLAAT3 PLAC8 PLAG1 PLAGL2 PLAT PLAUR PLBD1 PLCB4 PLCD1 PLCD4 PLCXD2 PLIN1 PLIN4 PLLP PLN PLP1 PLPP3 PM20D1 PMAIP1 PMCH PMM2 PMP22 PNKP PNLDC1 PNMA8A PNP PNPLA1 PNPO PNPT1 POLE2 POLR3G POR POSTN PPARD PPARG PPARGC1A PPIF PPM1K PPP1R14A PPP1R1A PPP1R1B PPP1R36 PPP6R1 PRC1 PRDM1 PRELID3B PRELP PREP PRICKLE3 PRIM1 PRIMA1 PRKAR2B PRKCH PRKCQ PRMT3 PRMT6 PRPH PRR15L PRR9 PRSS2 PRSS22 PRSS27 PRSS3 PRSS53 PRSS8 PSAPL1 PSD3 PSG4 PSG7 PSMB10 PSME3 PSORS1C2 PTAFR PTBP3 PTN PTRH2 PTTG1 PUDP PUSL1 PYCARD RAB24 RAB27A RAB27B RAB31 RAB38 RAB7B RAB9B RABGGTA RABIF RAD51AP1 RAET1E RAI14 RAI2 RALGPS2 RAMP2 RANGAP1 RASGEF1B RASGRP1 RBKS RBM20 RBM28 RBP4 RBPMS2 RCAN2 RDH12 RDH16 RDH5 RELL2 RELN REN RERGL RETREG1 RGS1 RGS18 RGS19 RGS20 RGS22 RHBDF2 RHBDL2 RHCG RHOBTB3 RHOG RHPN2 RIGI RIPOR3 RIT1 RITA1 RLIG1 RMI2 RNASE4 RNASE7 RNF128 RNF150 RNF19B ROPN1 RPL22L1 RPP40 RPTN RRM2 RSAD2 RSPH1 RSPO1 RTN4IP1 RTP4 RUNX1T1 RUVBL1 S100A1 S100A12 S100A7A S100A8 S100A9 S100P SACK1A SACK1D SACK1F SAMD8 SAMD9 SAMD9L SAMSN1 SAPCD2 SASH3 SBNO2 SCAPER SCARA5 SCGB1D2 SCGB2A1 SCGB2A2 SCGB2B2 SCIN SCO2 SDC2 SDC4 SDR9C7 SEC24A SEC61A1 SELE SELENBP1 SELL SEMA3E SEMA3G SEMA4G SEPTIN11 SERHL2 SERPINA1 SERPINA12 SERPINA3 SERPINB1 SERPINB12 SERPINB13 SERPINB3 SERPINB4 SERPINB7 SERPINB8 SERTAD1 SERTM1 SESN2 SESTD1 SFT2D2 SGCA SGCE SGCG SGK2 SGMS2 SGO2 SGPP2 SH3BGR SHB SHC1 SHC2 SHCBP1 SHFL SHISA2 SHOC1 SHPK SHROOM2 SHROOM4 SIAH2 SKA1 SKA2 SKA3 SLAIN1 SLAMF7 SLAMF8 SLC12A2 SLC12A8 SLC14A1 SLC16A10 SLC16A6 SLC22A15 SLC23A1 SLC23A2 SLC25A18 SLC25A25 SLC26A2 SLC26A4 SLC26A9 SLC27A1 SLC27A2 SLC27A4 SLC28A3 SLC2A1 SLC30A9 SLC31A1 SLC35F1 SLC37A2 SLC39A2 SLC39A4 SLC39A6 SLC43A1 SLC44A3 SLC46A2 SLC47A2 SLC5A1 SLC5A6 SLC60A1 SLC66A1 SLC6A14 SLC6A16 SLC7A11 SLC7A5 SLCO4A1 SLFN12 SLIT2 SLITRK4 SLITRK6 SLPI SLURP1 SMAGP SMC2 SMCO4 SMIM5 SMPD3 SNCA SNRNP200 SNX10 SOAT1 SORBS2 SORCS2 SORL1 SOST SOX7 SOX8 SP8 SPAG5 SPATA6L SPC24 SPC25 SPCS3 SPDYE2 SPIN4 SPIRE1 SPNS2 SPRR1A SPRR1B SPRR2G SPRR3 SPRY2 SPRYD4 SPTLC2 SQLE SRGAP2C SRM SRXN1 SSBP2 SSC5D SSPN ST6GALNAC1 STAC2 STAM STARD4 STARD9 STAT1 STAT3 STEAP1B STEAP4 STIL STK32A STK32B STRC STRN4 STS STUM STX19 STXBP6 STYK1 SULT2B1 SUSD1 SUSD4 SUV39H1 SVIP SYBU SYNE1 SYT17 SYT8 TACC1 TAFA2 TAGLN TANGO6 TAP2 TBC1D12 TBX15 TCEAL3 TCF19 TCF7L1 TCF7L2 TCN1 TENM2 TEX101 TFAP2B TG TGFA TGFBR3 TGM1 TGM3 THAP2 THBD THRSP TIGAR TIMP3 TIMP4 TJP1 TK1 TLCD4 TLE2 TLE3 TLR2 TM7SF2 TM9SF4 TMC4 TMC5 TMEM117 TMEM125 TMEM132C TMEM139 TMEM171 TMEM178A TMEM185B TMEM200A TMEM213 TMEM225B TMEM255A TMEM40 TMEM45B TMEM47 TMEM51 TMEM54 TMEM65 TMEM79 TMEM86A TMPRSS11D TMPRSS11E TMPRSS4 TNFAIP1 TNFRSF21 TNFRSF4 TNIP3 TNMD TNNI2 TNS2 TOM1 TOMM40 TOMM40L TOP6BL TP53I3 TP53RK TPBG TPPP TPPP3 TPX2 TRAM1L1 TRIM10 TRIM14 TRIM16 TRIM21 TRIM22 TRIM59 TRIM62 TRIP13 TRPM6 TSHZ2 TSLP TSPAN7 TSPAN8 TSPYL5 TST TTC39A TTC9 TTK TUBB6 TUBG1 TUBG2 TXNIP TXNL4B TYMP UBE2C UBE2F UBE2L6 UBE2T UCHL1 UCHL3 UHRF1 ULBP2 UNC93A UPP1 UQCC4 USP18 USP38 USP6NL VCP VIT VMP1 VNN1 VPS37B VPS9D1 VSIG10L VSIG10L2 VSNL1 VTCN1 WARS1 WDR53 WDR72 WDR77 WEE1 WFDC12 WFDC3 WIF1 WNT2B WNT5A WWTR1 XAF1 XDH XK XKRX XPNPEP2 XPO4 XRCC4 YBX2 YDJC YJU2 YOD1 ZBED2 ZBTB16 ZBTB20 ZC3HAV1 ZCCHC10 ZDHHC11 ZDHHC21 ZFAND2A ZFAND3 ZFP14 ZFP2 ZFPM2 ZIC2 ZKSCAN1 ZNF165 ZNF282 ZNF35 ZNF385D ZNF415 ZNF419 ZNF423 ZNF493 ZNF557 ZNF573 ZNF652 ZNF677 ZNF682 ZNF766 ZNF770 ZNF785 ZNF793 ZNF850 ZNF862 ZSCAN31 ZYG11A
Column: Table_1.xlsx-DEGs-DEGs_based_on_GSE30999
Caption: 3A. The details of the different analysis results of different datasets were shown in **Supplementary Table 1**  Identification of potential biomarkers for psoriasis using integrated expression and methylation data  Click here for additional data file

Genes (2285): AADAT AAGAB AASDH ABAT ABCA12 ABCA9 ABCC10 ABCC3 ABCF1 ABHD10 ABHD18 ABL1 ABLIM1 ABR ACACA ACAP1 ACCSL ACIN1 ACKR3 ACOT6 ACOX1 ACOX3 ACOXL ACSF3 ACSS1 ACSS2 ACTA2 ACTG2 ACTN1 ACTN2 ACVR1 ACVR1B ACVR2A ADA2 ADAM12 ADAM19 ADAM7 ADAMTS1 ADAMTS10 ADAMTS5 ADAMTSL4 ADARB2 ADCY5 ADCY6 ADCY9 ADD2 ADD3 ADGRA1 ADGRD1 ADGRL2 ADNP ADTRP AEBP1 AEN AFAP1 AFF1 AFF3 AFG1L AFG2B AFP AGAP2 AGMO AGO2 AGPAT1 AGPS AGRN AGTPBP1 AHDC1 AHNAK AHRR AIG1 AIM2 AKAP12 AKAP13 AKAP19 AKAP6 AKIRIN1 AKR1C8 AKT2 AKT3 ALB ALDOA ALPK2 ALX4 AMBRA1 AMMECR1L AMPD1 AMY2B ANAPC10 ANGPTL1 ANGPTL5 ANK1 ANK2 ANKFY1 ANKIB1 ANKRD11 ANKRD31 ANKRD44 ANKS1A ANKS1B ANKS6 ANO6 ANP32A ANTXRL ANXA13 ANXA4 ANXA9 AOPEP AP2A2 AP3B1 AP3D1 AP3S1 AP3S2 AP5Z1 APBB2 APC APLP2 APMAP APOD APOL1 APOL3 APPL1 AQP11 ARFIP2 ARHGAP10 ARHGAP12 ARHGAP15 ARHGAP21 ARHGAP23 ARHGAP24 ARHGAP25 ARHGAP26 ARHGAP40 ARHGAP5 ARHGAP8 ARHGDIB ARHGEF10 ARHGEF10L ARHGEF12 ARHGEF15 ARHGEF18 ARHGEF2 ARHGEF25 ARHGEF3 ARID1B ARID2 ARID3A ARID4B ARID5B ARL15 ARL6IP4 ARMC2 ARMH1 ARPC1B ARRDC1 ARRDC4 ARSB ASAP1 ASAP2 ASB4 ASCC1 ASCL4 ASPA ATF7IP ATF7IP2 ATG10 ATG13 ATG16L2 ATG7 ATL2 ATOSA ATP10A ATP10D ATP11A ATP2B1 ATP2B4 ATP5F1A ATP5PF ATP6V0A1 ATP6V0A4 ATP6V1A ATP6V1G1 ATP8B1 ATP8B4 ATRNL1 ATXN1 ATXN2 ATXN7 ATXN7L1 AURKA AUTS2 AXIN2 AXL B3GALNT1 B3GALT2 B3GNT6 B3GNT7 B4GALNT3 B4GALT1 BABAM2 BACE1 BACH2 BAIAP2L1 BANP BBOF1 BBS5 BBS7 BBS9 BCAS3 BCAT1 BCKDHB BCL11A BCL11B BCR BDNF BFSP1 BFSP2 BHLHA15 BHLHE41 BICC1 BICD2 BICRAL BIRC5 BLOC1S1 BLOC1S2 BLOC1S5 BMPR1A BMPR2 BNIP3 BPI BRAF BRD3 BRI3 BRSK1 BSN BTBD18 BTNL3 BUB1 BZW1 C10orf71 C11orf21 C11orf24 C11orf87 C12orf71 C14orf39 C15orf61 C1QTNF1 C1QTNF3 C1QTNF6 C1QTNF7 C1S C1orf159 C1orf162 C1orf21 C1orf52 C1orf54 C20orf202 C2orf68 C2orf80 CA4 CABLES1 CABP1 CACNA1C CACNB2 CACNG6 CACNG8 CADM1 CADPS CALCR CALD1 CALHM4 CALHM5 CALR CALU CAMK1 CAMKMT CAMP CAPN14 CAPN5 CARD6 CARMIL1 CARMIL2 CARS2 CASP12 CASP6 CASP8 CASZ1 CAV3 CAVIN1 CBFA2T2 CBFA2T3 CBX5 CBX7 CCDC148 CCDC57 CCDC62 CCDC88B CCDC88C CCDC89 CCDC92 CCDC9B CCL28 CCN2 CCNY CCSER2 CD22 CD248 CD276 CD302 CD47 CD5 CD55 CD6 CD72 CD74 CD79B CD81 CDC14A CDC14B CDC25B CDC42EP1 CDC42EP3 CDC42EP4 CDC6 CDH1 CDH3 CDH9 CDK2AP1 CDK6 CDKL1 CDKN1C CDON CDR2 CDRT4 CEBPE CELSR3 CEP170 CEP20 CEP41 CEP68 CEP72 CEP85 CEP97 CEPT1 CERS5 CERS6 CES5A CFAP141 CFAP418 CFAP74 CFB CFDP1 CFL2 CFLAR CGAS CGN CGNL1 CHAF1B CHCHD3 CHCHD6 CHD1L CHD5 CHD6 CHD9 CHFR CHIA CHIC2 CHID1 CHLSN CHMP2B CHP2 CHPT1 CHST11 CHST3 CHSY1 CIITA CIT CLASP1 CLASP2 CLCN6 CLCN7 CLDN1 CLDN14 CLDN20 CLDN22 CLEC11A CLEC16A CLEC4M CLIP1 CLIP3 CLIP4 CLMB CLMN CLMP CLN8 CLPB CLYBL CMC2 CMIP CMSS1 CMTM1 CMTM6 CMYA5 CNGB1 CNIH1 CNKSR3 CNNM2 CNR2 CNTN1 CNTN2 COBL COG7 COL11A2 COL12A1 COL13A1 COL1A1 COL22A1 COL23A1 COL25A1 COL27A1 COL28A1 COL3A1 COL4A1 COL4A2 COL5A1 COL5A2 COL6A3 COL8A1 COL9A2 COMMD4 COQ8B CORO1A CORO1C COX6C CP CPA2 CPA6 CPD CPEB2 CPEB3 CPEB4 CPLX1 CPNE7 CPQ CPT1B CPT2 CRACDL CRADD CRCP CREB3L2 CREB5 CREBBP CREG1 CRELD2 CRIM1 CRISPLD2 CRLS1 CRTC3 CRY1 CRY2 CRYGA CRYL1 CSMD1 CSNK1A1 CSNK1D CSNK1E CSRNP2 CST7 CSTPP1 CTBP1 CTBP2 CTC1 CTDP1 CTNNA1 CTNND2 CTRC CTSK CTTN CUL4A CUL9 CUX1 CX3CL1 CXCL13 CXCL14 CXCL17 CYB5R3 CYBRD1 CYLD CYP27A1 CYP27C1 CYP2S1 CYP3A43 CYTH1 CYTH4 CYTIP CZIB D2HGDH DAAM1 DAB1 DAB2IP DACT1 DAP DAPK2 DAPP1 DAXX DCAF5 DCBLD1 DCHS1 DCK DCLRE1B DCN DCPS DCTN1 DCTN6 DCTPP1 DDAH1 DDAH2 DDHD2 DDR1 DDR2 DDX10 DDX17 DDX39A DECR1 DEF6 DENND1A DENND2D DENND3 DENND4C DEPDC5 DEPTOR DERA DESI1 DEUP1 DGKD DGKI DGLUCY DHRS3 DHRS7B DHX29 DHX30 DIAPH3 DIP2A DIP2C DIS3L DISC1 DISP1 DISP2 DIXDC1 DKK2 DLC1 DLG1 DLG2 DLGAP2 DMTN DNAAF5 DNAH11 DNAH14 DNAH2 DNAI3 DNAI4 DNAJB6 DNAJC14 DNAJC5 DNAL1 DNM2 DNM3 DNMBP DNMT3A DNMT3B DOCK1 DOCK10 DOCK9 DOK6 DOP1B DORIP1 DPF1 DPF3 DPH7 DPP4 DPYSL2 DPYSL3 DRAM1 DRC8 DRG2 DROSHA DSCAM DST DTYMK DUOX1 DUSP2 DYNC1H1 DYNC1LI2 DYNC2I1 DYNLT1 DYRK1A DYSF DZIP3 E2F3 EBF1 EBF3 ECE1 ECRG4 EDC3 EDEM1 EDNRB EEA1 EEF1AKMT1 EEF2K EEPD1 EFCAB6 EFHD2 EGFR EGLN1 EHD2 EIF2AK4 EIF4B EIF4E EIF4E1B EIF4E3 EIF4G3 EIPR1 ELF1 ELK3 ELL ELL2 ELOVL5 ELOVL7 ELP4 EML1 EML4 EMP2 ENTPD1 ENTR1 EOGT EP400 EPHB1 EPHX1 EPHX2 EPM2A EPS15 ERAP1 ERBB3 ERBIN ERC1 ERG ERGIC1 ERH ERI3 ERICH1 ERMP1 ERP27 ERRFI1 ERVFRD-1 ESCO2 ESR1 ESRP2 ESRRG ETFA ETFBKMT ETFRF1 ETHE1 ETV6 EVA1A EXOC3 EXOC3L1 EXOC4 EXOC6 EXOC6B EXOG EXPH5 EXT1 EXT2 EXTL2 EXTL3 EYA3 F2RL2 FABP6 FABP9 FAF1 FAIM FAM107A FAM110B FAM114A1 FAM117A FAM170A FAM171A1 FAM171A2 FAM174A FAM178B FAM180B FAM219A FAM221A FAM222A FAM227B FAM43A FAM53B FAN1 FANCA FANCC FANCG FAP FARP1 FASTKD2 FBLN2 FBN1 FBP1 FBRS FBRSL1 FBXO21 FBXO31 FBXO32 FBXO40 FBXW8 FCAMR FCF1 FCGBP FCSK FERMT2 FEZ2 FFAR2 FGD4 FGD6 FGF1 FGF2 FGF8 FGFBP2 FGFR2 FGG FGGY FHAD1 FHOD1 FIBIN FILIP1 FLNB FLT1 FMNL2 FN1 FNBP1 FNDC11 FNDC3B FNIP1 FNIP2 FOLR1 FOXJ2 FOXK1 FOXK2 FOXN3 FOXO3 FOXP1 FPGS FRMD4A FRS2 FSD1 FSTL1 FSTL4 FTO FXR1 FXR2 FXYD1 FYN FYTTD1 GAB1 GABBR1 GABRG1 GAD2 GALK2 GALNTL6 GALR3 GAN GAPDHS GARNL3 GAS2L1 GASK1B GATAD2B GBE1 GBP3 GCFC2 GCLC GCLM GCNT2 GCSAM GCSAML GET4 GFI1 GFOD1 GIMAP5 GINS4 GIPC1 GJA5 GK5 GLB1L3 GLI2 GLIS1 GLRX5 GLUD1 GLYATL2 GLYATL3 GMDS GMNN GNA12 GNA15 GNAS GNB1 GNB5 GNE GNG4 GNL1 GNRH2 GOLGA3 GOLGA4 GORASP2 GOSR1 GP6 GPATCH2 GPBP1 GPBP1L1 GPC6 GPD2 GPER1 GPNMB GPR108 GPR132 GPR153 GPR15LG GPR55 GPR88 GPX5 GRAMD1B GRAMD2B GREB1 GRHL1 GRID1 GRIK4 GRIN2A GRIN2B GRK2 GRK5 GRK6 GRM3 GRM6 GSN GSR GSTA4 GSTCD GSTT1 GSTZ1 GTF2F2 GTF3C5 GTSF1 GULP1 GYPC HAND1 HARS1 HAS3 HBP1 HCAR1 HCLS1 HDAC2 HDAC4 HDAC5 HDAC7 HDIP1 HEBP1 HELZ HEPHL1 HERC1 HEY2 HFE HIPK3 HK1 HLA-DMA HLA-DMB HLA-DOB HLA-DPB1 HLA-DQB1 HLA-DRA HLA-E HLA-F HMBOX1 HMCN1 HMG20A HMGB2 HMGXB3 HNRNPF HORMAD2 HOXA3 HOXA4 HOXB2 HOXC4 HOXC8 HOXD11 HOXD3 HPCAL4 HPN HPSE HR HRH1 HRH2 HSD17B8 HSDL1 HSF1 HSH2D HSPA12B HSPA1L HSPB1 HSPG2 HTR1D HTR3B HTRA1 HUS1 HYAL1 HYCC1 ICA1L ICAM3 ICOSLG ID3 IFFO1 IFI6 IFITM1 IFITM3 IFNAR2 IFT140 IFT38 IGDCC4 IGF1R IGF2BP2 IGF2BP3 IGF2R IGFBP4 IGFBP5 IGFBP7 IGFL3 IL12RB1 IL17RA IL17REL IL1B IL1RN IL6R IL6ST INAVA INPP4B INPP5F INSYN2B INTS14 INTS6 INTS7 IPO5 IQCE IQCH IQCN IQGAP2 IREB2 IRF2 IRS1 ISLR ITCH ITFG1 ITGA1 ITGA2B ITGB2 ITGB5 ITGBL1 ITIH5 ITPR2 ITSN1 JADE1 JADE2 JAK1 JAK3 JAM3 JAML JARID2 JAZF1 JDP2 JMJD1C JMJD8 JMY JPH1 JPH3 JRK KANK2 KANSL1 KANSL3 KAT2B KAT6B KAT7 KATNBL1 KATNIP KBTBD11 KBTBD4 KBTBD6 KBTBD7 KCNG3 KCNJ11 KCNJ15 KCNK2 KCNK5 KCNN1 KCNN4 KCNQ1 KCTD15 KCTD16 KCTD2 KCTD4 KCTD5 KCTD8 KDELR2 KDM2B KDM4B KDM5B KEL KHDRBS2 KIAA0319L KIAA0825 KIAA0930 KIAA1217 KIAA1549 KIF13A KIF1A KIF1B KIF25 KIF26B KIRREL1 KLB KLC1 KLF11 KLF14 KLF3 KLF5 KLF7 KLHDC7B KLHL21 KLHL26 KLHL29 KLHL6 KLHL9 KLK9 KLKB1 KMO KMT2E KNSTRN KPNA2 KRABD2 KRT6A KRT75 KRT77 KRTAP1-1 KSR1 KTN1 LAMA3 LAMA4 LAMB4 LAMC1 LAT LAT2 LATS1 LCP1 LDLR LDLRAD3 LEMD2 LEMD3 LENG8 LEP LEPR LFNG LGALS3 LGALS8 LGALSL LGMN LGSN LHCGR LHFPL2 LHFPL6 LIAS LIG3 LIG4 LILRA3 LIMA1 LIMCH1 LIMD1 LIPC LIPE LIPH LIPN LMAN1 LMAN1L LMNA LMO4 LMO7 LNP1 LNX1 LOC391322 LOC728392 LONP2 LONRF2 LPAR2 LPAR3 LPAR6 LPCAT3 LPGAT1 LPP LRBA LRCH1 LRFN1 LRIG1 LRIG3 LRP1 LRP2 LRP5 LRRC1 LRRC17 LRRC2 LRRC20 LRRC28 LRRC30 LRRFIP1 LRRFIP2 LSM2 LSMEM1 LSP1 LTBP3 LUZP1 LVRN LY6G5C LY9 LYL1 LYN LYPD1 LYPD6B LYRM1 LYRM9 MACF1 MAD1L1 MADD MAEA MAF MAFF MAFG MAGI1 MAK MAML2 MAML3 MAN1C1 MAP1B MAP2K6 MAP3K3 MAP3K4 MAP3K5 MAP3K6 MAP3K7CL MAP3K8 MAP4 MAP4K4 MAP4K5 MAP7 MAP9 MAPK10 MAPK8IP3 MAPKAP1 MAPRE3 MAST4 MBD5 MBNL2 MBP MC2R MCC MCEMP1 MCF2L MCPH1 MCU ME3 MEAK7 MED1 MED13L MED9 MEFV MEGF10 MEIOC MEIS1 MELK MEOX1 MESD METRNL METTL16 MEX3A MFAP2 MFHAS1 MGAT4C MGMT MGRN1 MIB2 MICAL2 MICAL3 MICALL1 MICU1 MICU3 MINDY1 MIPEP MIS12 MITF MKLN1 MKNK2 MKRN2 MLF2 MLIP MLLT11 MN1 MND1 MOB3A MOCS1 MOG MON1A MORN1 MORN3 MOSMO MPC1 MPHOSPH9 MPP4 MPP7 MPPED1 MPZL3 MRAP2 MRC2 MREG MRO MRPL24 MRPL33 MRPL35 MRPS12 MRPS28 MRTFB MSH4 MSI2 MSRA MSX1 MTA3 MTCL1 MTCL2 MTDH MTHFD1L MTHFR MTMR11 MTSS1 MTX3 MUC20 MUC4 MUL1 MXI1 MYCBP2 MYCL MYH10 MYH9 MYLK MYO10 MYO16 MYO18A MYO1B MYO1E MYO1F MYO1G MYOCD MYT1L N4BP1 N4BP3 NACA NAP1L4 NAPEPLD NAV2 NCALD NCDN NCK2 NCKAP5 NCOR2 NDRG4 NDST1 NDST4 NDUFA10 NDUFAB1 NDUFB4 NECAB2 NEDD4L NEK6 NET1 NEUROD1 NF1 NFATC1 NFATC3 NFE2L3 NFIA NFIB NFIC NFKBIL1 NFKBIZ NGLY1 NHSL1 NHSL3 NID2 NIN NINJ2 NKD1 NKIRAS1 NLE1 NLK NLRP3 NME2 NOD1 NOD2 NOS1 NOTCH4 NPAS2 NPAS3 NPEPPS NPR2 NPY1R NR1D2 NR3C1 NR3C2 NR4A3 NRG1 NRG4 NRN1L NRP1 NRXN1 NRXN2 NRXN3 NSG1 NSMAF NSMCE2 NT5DC3 NT5E NTN4 NTNG2 NUAK1 NUAK2 NUBP1 NUDT22 NUDT3 NUMA1 NUMB NUP133 NUP210L NUP93 NUP98 NXN NXPH3 OAZ1 OCEL1 OCLN OLAH OLFML2B OLFML3 OPCML OR4D10 OR52H1 OR5V1 OR7A5 ORC5 ORMDL3 OSBP2 OSBPL10 OSBPL5 OSBPL6 OSGEPL1 OTUD3 OTUD7B OXCT1 P2RX3 P2RX4 P2RY6 P3H1 P4HA2 P4HB PACRG PACS2 PADI2 PADI4 PALLD PALM2AKAP2 PALS1 PANK4 PANX2 PAOX PAPSS1 PAQR6 PARD3 PARD3B PARM1 PARN PARP4 PARVA PARVG PATL1 PAX1 PAX3 PBRM1 PBX1 PBX3 PBXIP1 PCBP3 PCCA PCDH7 PCDHA2 PCDHGA1 PCDHGA4 PCGF3 PCNX1 PCNX2 PDE10A PDE4B PDE4D PDE4DIP PDE8A PDGFC PDLIM2 PDLIM5 PDZRN3 PEAK1 PEAK3 PEMT PER2 PFKFB3 PFKFB4 PFKM PFN2 PFN3 PGAP1 PGAP2 PGCKA1 PGD PGGT1B PGLS PGS1 PHACTR1 PHACTR2 PHAF1 PHC2 PHF14 PHF19 PHF20 PHF21A PHLDB2 PHYHD1 PI3 PI4KB PIAS1 PIGL PIGN PIK3CA PIK3CD PIK3CG PIK3R1 PIK3R2 PIM3 PITX2 PKD1L2 PKD1L3 PKHD1L1 PKNOX2 PKP4 PLA2G12A PLA2G2D PLA2R1 PLAC8 PLAC8L1 PLAG1 PLAGL1 PLAT PLCB3 PLCG2 PLD1 PLEC PLEKHA5 PLEKHF1 PLEKHH3 PLEKHM3 PLEKHO2 PLGRKT PLIN1 PLPP1 PLVAP PMP22 PMS1 PNKD PNLIPRP2 PNO1 PODNL1 PODXL2 POFUT2 POGLUT3 POLD3 POLR1A POLR1D POLR3K POMC POU2F1 POU6F1 PPARA PPARG PPARGC1A PPARGC1B PPIE PPL PPM1B PPM1H PPP1R12A PPP1R12B PPP1R12C PPP1R14A PPP1R14B PPP1R1B PPP1R21 PPP1R7 PPP2R2D PPP2R3A PPP2R3C PPP3CA PPP4R4 PPP6R3 PPT2 PRAG1 PRAME PRCP PRDM11 PRDM15 PRDM16 PRDX3 PRICKLE1 PRICKLE2 PRKAG2 PRKCA PRKCB PRKCQ PRKD3 PRKG1 PRM1 PROS1 PRR5L PRRC2B PRRT1 PSD3 PSMB8 PSMD13 PSMD14 PSTPIP1 PTBP1 PTCD3 PTGFRN PTGIS PTH PTK2 PTP4A1 PTP4A3 PTPA PTPN22 PTPN7 PTPN9 PTPRC PTPRCAP PTPRF PTPRG PTPRJ PTPRN2 PUF60 PUS7 PWWP2A PXK PXN PYGO1 QPRT QSER1 QTGAL QTMAN RAB11FIP2 RAB11FIP3 RAB20 RAB22A RAB23 RAB27A RAB30 RAB32 RAB3IL1 RAB8B RAD51B RAD54B RAD54L2 RAI1 RAI14 RALA RALGDS RANBP3L RAP1GAP RAPGEF4 RAPGEF6 RARA RASA3 RASAL2 RASAL3 RASD1 RASGEF1C RASGRF1 RASIP1 RASSF6 RASSF8 RB1 RBFOX2 RBFOX3 RBM24 RBM4B RBMS1 RBMS3 RBP1 RBP7 RBPMS RBPMS2 RCN3 RDH5 RECQL5 REEP3 REG3G RERE REX1BD REXO1 RFC5 RFFL RFX1 RGL1 RGS12 RGS14 RGS6 RGS7BP RHBDD1 RHOB RHOQ RHOT2 RIIAD1 RILPL1 RIN2 RIPK1 RIPOR2 RNASEH1 RNASEL RNF121 RNF150 RNF216 RNF39 RNLS ROR1 RORA RP1L1 RPAP1 RPE65 RPGRIP1 RPH3AL RPL9 RPRD2 RPTOR RREB1 RRP15 RSAD2 RTP4 RUFY1 RUFY3 RUNDC3B RUNX1T1 RUNX2 RUNX3 RUSC1 RUSC2 RWDD3 RYK S100A10 S100A5 S100A8 S100A9 S1PR4 SACK1A SACS SAMD14 SAMTOR SAPCD1 SAR1A SARM1 SASH1 SATB1 SBNO2 SCAMP4 SCARB1 SCARB2 SCN1A SCN2B SCN9A SCNM1 SCOC SCPEP1 SCRG1 SDC2 SDCCAG8 SDK1 SDK2 SEC22A SECTM1 SELENOO SELENOW SELP SENP7 SEPHS1 SERBP1 SERGEF SERINC4 SERINC5 SERPINA12 SERPINA3 SERPINB6 SERPINC1 SERPINF1 SERPING1 SETBP1 SETD3 SFMBT1 SFSWAP SGF29 SGK1 SH2B2 SH2D6 SH3BP5 SH3D19 SH3PXD2A SH3PXD2B SH3RF1 SH3RF3 SHANK2 SHC2 SHCBP1 SHISA3 SHISA4 SHOC2 SHROOM3 SIGIRR SIK2 SIK3 SIM1 SINHCAF SIPA1L1 SIRAL2 SKI SKIC3 SLA SLAMF1 SLC10A6 SLC12A7 SLC15A2 SLC15A4 SLC16A4 SLC1A2 SLC1A3 SLC22A23 SLC23A2 SLC24A3 SLC25A13 SLC25A20 SLC25A30 SLC27A3 SLC29A1 SLC35D1 SLC35E2B SLC37A3 SLC38A1 SLC38A10 SLC38A8 SLC38A9 SLC39A11 SLC39A14 SLC41A2 SLC43A3 SLC44A2 SLC44A4 SLC4A4 SLC5A5 SLC5A6 SLC60A1 SLC6A13 SLC6A17 SLC7A8 SLC9A1 SLC9D1 SLCO3A1 SLF2 SLITRK1 SLITRK6 SLMAP SLX4 SLX9 SMAD3 SMARCA2 SMARCC1 SMCO4 SMG6 SMIM12 SMIM20 SMYD3 SNAI2 SND1 SNED1 SNORC SNRPB2 SNTB2 SNTG1 SNTG2 SNX20 SNX27 SNX29 SNX8 SNX9 SORBS1 SORBS2 SORCS2 SORL1 SOSTDC1 SOX5 SOX6 SOX7 SOX9 SP6 SPARC SPATA18 SPATA21 SPATS2L SPIDR SPMIP3 SPMIP5 SPMIP8 SPN SPON1 SPOP SPRED1 SPRR2D SPRY1 SPRY2 SPRY4 SPTBN1 SRCIN1 SRGAP1 SRGAP3 SRP19 SRPK2 SRSF3 SRSF4 SSC5D SSH1 SSMEM1 SSR3 SSTR3 ST13 ST14 ST6GALNAC3 ST7L STAG1 STARD13 STAT1 STAT5A STIM1 STK10 STK24 STK35 STK38L STK39 STN1 STPG1 STX8 SUB1 SUDS3 SULT1C4 SUN1 SUOX SUSD1 SV2A SV2C SVIL SWAP70 SWT1 SYBU SYN3 SYNC SYNE1 SYNE2 SYNJ2 SYNPO2L SYT11 SYT9 SYTL2 SZRD1 TAB1 TACC1 TACC2 TAF12 TAMALIN TANC1 TANGO6 TAOK3 TAP1 TAS2R40 TBC1D16 TBC1D22B TBC1D9 TBCA TBCC TBCD TBCEL TBL1XR1 TBL2 TBX5 TBXA2R TBXAS1 TCAF1 TCEA2 TCERG1L TCF12 TCF20 TCF23 TCF7L1 TCF7L2 TCHH TDP1 TDRP TEAD1 TECPR2 TEK TEKT5 TENM2 TENM4 TENT4A TEPSIN TES TESMIN TET1 TET3 TFG TFIP11 TFR2 TG TGFA TGFB1 TGFB1I1 TGFB2 TGFB3 TGFBR2 TGFBR3 THADA THAP1 THAP4 THBS1 THBS3 THEM4 THEM5 THEMIS2 THPO THSD1 THSD7A TICAM1 TIMM50 TIMP2 TKT TLCD3A TLE3 TLE4 TLK1 TLN2 TMBIM1 TMCC1 TMED10 TMED7-TICAM2 TMEM120A TMEM126B TMEM131L TMEM145 TMEM181 TMEM184B TMEM190 TMEM198 TMEM201 TMEM212 TMEM217 TMEM254 TMEM266 TMEM45A TMEM51 TMEM79 TMEM91 TMEM92 TMEM95 TMEM97 TMOD3 TMPRSS4 TMX3 TNC TNF TNFAIP8 TNFRSF13B TNFRSF19 TNFRSF1A TNFSF10 TNFSF13B TNIP3 TNK2 TNKS TNRC18 TNRC6A TNS2 TNXB TOLLIP TOM1L2 TOP6BL TOPAZ1 TP63 TPCN1 TPCN2 TPD52 TPD52L1 TPD52L2 TPM4 TPRG1 TPST1 TPTE2 TRABD2A TRAF3IP2 TRAF3IP3 TRAF5 TRAK1 TRAM1 TRAM2 TRAPPC10 TRAPPC9 TRDMT1 TREM1 TREML1 TRERF1 TRHDE TRIB1 TRIM15 TRIM2 TRIM26 TRIM31 TRIM35 TRIM40 TRIM62 TRIO TRIOBP TRMT10C TRMT61A TRPA1 TRPM1 TRPS1 TRRAP TSBP1 TSC2 TSC22D1 TSC22D2 TSEN2 TSFM TSKU TSPAN1 TSPAN12 TSPAN33 TSPAN4 TSPAN5 TSPAN8 TSPEAR TSPYL1 TSPYL4 TSSK3 TSTD1 TTC22 TTC23 TTC39C TTC7A TTC7B TTF2 TTLL10 TTLL5 TUBA1A TUBA1C TUBB2B TUBGCP2 TUG1 TULP3 TULP4 TVP23A TWIST2 TWSG1 TXNDC8 TXNL1 TXNL4A TXNRD1 TYMP UACA UBA6 UBAC2 UBE2B UBE2D1 UBE2D2 UBE2E1 UBE2L6 UBE2N UBE3C UBE4B UBTD2 UBTF UBXN11 UGCG UGT3A1 UHRF1 ULK3 ULK4 UNC119B UNC5CL UNC93B1 UNKL UPK3B USH2A USP24 USP3 USP34 USP43 USP46 USP47 USP49 UTP25 UTRN UTS2R UVRAG UXS1 VAC14 VARS1 VARS2 VAX2 VCAM1 VCAN VCL VCPKMT VEZF1 VGLL3 VGLL4 VIM VNN1 VOPP1 VPS13B VPS13D VPS35L VPS52 VPS53 VRK1 VRK2 VSX1 VTI1A VTI1B VWA3A VWF VXN WAC WARS2 WASF2 WBP1L WDCP WDFY2 WDFY3 WDFY4 WDPCP WDR27 WDR5 WDR64 WDR77 WDR86 WHAMM WHR1 WIZ WNK2 WNT5A WNT9B WSB2 WT1 WWC2 WWOX WWP2 WWTR1 XDH XKR6 XKR8 XPO1 XPO7 XRCC5 XYLT1 XYLT2 YAP1 YEATS2 YPEL2 YPEL4 YTHDC1 YWHAQ ZAN ZAP70 ZBP1 ZBTB10 ZBTB16 ZBTB18 ZBTB20 ZBTB4 ZBTB41 ZBTB44 ZBTB46 ZC3H12A ZC3H14 ZCCHC14 ZDHHC1 ZDHHC17 ZEB2 ZFAND3 ZFAND4 ZFHX3 ZFP36L1 ZFP62 ZFP64 ZFP82 ZFPM1 ZFPM2 ZFYVE21 ZGRF1 ZHX2 ZKSCAN8 ZMAT4 ZMIZ1 ZMYM4 ZMYND11 ZNF106 ZNF205 ZNF233 ZNF274 ZNF280D ZNF311 ZNF343 ZNF362 ZNF365 ZNF385A ZNF385B ZNF385D ZNF395 ZNF397 ZNF418 ZNF419 ZNF423 ZNF438 ZNF473 ZNF48 ZNF513 ZNF532 ZNF536 ZNF583 ZNF594 ZNF605 ZNF608 ZNF644 ZNF649 ZNF652 ZNF662 ZNF668 ZNF704 ZNF710 ZNF721 ZNF766 ZNF787 ZNF790 ZNF827 ZNF830 ZNF831 ZNF860 ZNFX1 ZNHIT6 ZNRF1 ZRANB3 ZSCAN31 ZSWIM1 ZSWIM5 ZSWIM7 ZSWIM8 ZYG11B
Column: Table_1.xlsx-DMGs-DMGs_based_on_GSE115797_and_GSE73894

Paper: PMC8427602 (part 1 of 2)
